Source: Rummagene, which extracts columns of genes from supplementary tables. Genes are given as human symbols even where the study used another organism, and not in the table's order.

Genes (301): TLE1 DUSP1 MAPK11 PATZ1 TYMP TMEM121 KEAP1 KCTD2 MAP2K1 IGSF3 TLNRD1 OXCT2 GNA11 MYOM2 CLBA1 CCAR2 GZMM LLGL1 LIX1L IRX5 PHETA1 PEX6 CYFIP1 KPTN DEXI TNFRSF8 NEU4 RAD51D WDR24 WDR59 LTB SNF8 BATF3 AHCYL1 NRXN2 PWWP2B PFKM CDH23 GTPBP6 PRRT3 GRAMD4 ALDH18A1 SENP3 TEDC1 SNRNP200 JMJD4 DLG5 KLHL21 COPA HK2 EMC7 OPRL1 FEM1B SOAT2 NSUN5 KIF13B LSM14B SURF1 EVA1B ZNF394 PWP2 PTGER1 GPC1 ABL2 RBM14 ZC3H7B CPT1A PALD1 STK11 TRIM32 RETREG2 TXNRD2 SUN2 NCAPH2 ESRRA ERF ADAM15 FEN1 VAV2 ZNF219 FKBP2 TTC7A ASGR1 ALDH16A1 TLX2 BCAP31 SLC25A28 RPS9 SAP30 RCOR2 ERN1 RASGRP2 VPS33B DYNLL2 FDX2 UBASH3A DALRD3 ACO1 IGFBP2 SEC23B DDAH2 HSPA1B AHDC1 HMCES CPOX PFKFB3 SLC2A1 BICDL1 GDF10 PHKA2 TFIP11 PREP BLOC1S4 TSPAN17 ZBTB22 RAB32 RPUSD2 NUDT18 BCL2 KDM4A PPP3R1 SKIC2 QSOX1 IPO4 LIPE CASKIN2 SDHA GNB1 MVD HDAC6 HNRNPL NAIF1 CCNG2 BSPRY SEMA4C NAB2 B3GALT6 ARMC9 PHLDA3 SURF6 DNAJC5 RAC3 DDN FUT7 CCDC51 METRNL FADD CTDP1 PASK RAB43 FLVCR1 ISG20 AMBRA1 MAZ KCTD17 NACC2 ENKD1 IMPDH2 PHF10 AGAP3 RFX1 ATP1A1 REXO2 GJC2 DNAJB2 ZNF784 FAM222A MSRB2 TMEM102 DVL1 VASH1 AFG2B CBX2 FBXL15 ITPKC P3H1 PLEKHO1 MRM1 AGAP2 ABHD15 NOL6 POLD1 ACOX3 ACOT2 PEX7 EDC4 MMP15 FZD2 FBL MARCHF9 ABCG1 RCC1L NOP9 RIOX1 TEF KCNMB4 RASL10A OAS3 SIX5 PLCG1 ATF6B MAPK12 HAGHL VCP ALDH4A1 CPLANE2 METRN UBE2Q1 RRAGA PTPRF CHID1 PFAS EFNB1 PLCG2 ITGB2 METTL13 CDK9 FN3KRP AMDHD2 FSCN1 UHRF1 TRAF3 LAGE3 FASN SMAD6 JUN ST3GAL2 TFEB PEX11G KDM4B CBX4 PINK1 PGRMC2 ZNF48 P3H3 BTD NELFB EGLN2 BAHD1 NAT14 CHST12 BDH1 SLC66A2 CAVIN1 WRNIP1 GEMIN5 ADARB1 SPSB2 CDK5R1 UNC50 FLCN INTS3 OPLAH GTF3C4 SCFD2 IMPA2 ARF6 FBXL19 PLEKHH3 KANK3 GPT2 MLYCD DNPH1 TPRG1L NPAS1 TIGD5 PRX SHMT2 ACAA1 EMC1 BPNT2 EIF4H THOC6 GSN ALG1 DHRS2 UBE2O GFOD2 TMEM129 WDR4 FRAT1 WRAP73 MPND ENTR1 WDR6 ZNF775 SAP30L MOSMO TRAPPC6A UBTD2 CTNNB1 ZNF428 PIP4K2A CLEC3B MESP1 GEMIN4 OIP5 CHST2 PPP2CB GPR162 TFCP2
Column: 1742-4690-11-53-S1.xls-mRNAs_bound_by_Tat-Unnamed_1
Caption: contained probes for HIV RNA, which confirmed enrichment of TAR by Tat IP (Figure **1**)  Additional file 1Human RefSeq mRNAs associated with HIV Tat in CEM T cells. Transcript IDs, Entrezgene ID, Gene name and Description of mRNAs bound by HIV Tat in replicate experiments  Click here for file

Genes (911): PAGE2B SLC52A1 SERPINB2 NEFM CAMKK1 TRPC1 MST1R GNE KLHL24 SGK1 SLCO1C1 CST9L PTPRK WFIKKN1 BCO2 TMEM65 SHANK1 GPRASP3 CPQ KCNV1 FXYD7 ZNF556 JAKMIP3 ADAM10 HES2 SPIRE1 NUDT14 DIPK1A BFSP1 MGST2 IGF2BP3 NXF3 ZHX2 FAS SLC35A3 ERG CFAP52 TSC22D3 CEP170B SPARC RASSF8 ESYT3 BHLHE40 AZU1 JPH1 EPHX4 RAG1 FHL2 CIITA SAMD4A FAAH2 HIVEP2 HNF4A CLIC2 RHOXF1 HIPK2 REXO1 C1S KRT1 DACH1 PYROXD2 DIP2B LRRC40 DSG2 HEG1 CCDC87 PTPN3 AKAP12 THBS4 TMEM187 GAD1 SORCS2 BCL11A KRT33A NR1I3 SPIRE2 NR2E1 CTSH DUSP10 METTL27 QTMAN FKBP5 BTNL8 NRP1 UBE2E2 CAMK2D UPP1 GAS2L1 STEAP4 TSHZ3 TMEM88 CD300C NNMT ATP8A2 TSPAN2 PCDHB14 SLC1A7 TSPOAP1 ECM1 CHDH REG1A PYGL PTK2 SEMA4F RETN KHDRBS3 PDZK1 TBL1X ARPP21 SOX5 SHC3 SLC6A11 RGPD2 PLA2G5 ZCCHC18 CXCL2 MAP3K8 OASL USP3 SOX4 MBNL3 APC2 CNMD ANKRD30A KIF26B NPPC TRIB3 ANKRD40 AHR GPR63 NFATC1 SF3B4 B3GAT2 APOBEC2 RSPH14 ARHGEF7 TOR1AIP2 SLC9A3 PLCL1 ANKRD23 BPIFC SPATS2L FRZB CHAC2 KDM7A CERS6 OSCAR PDE6H TET1 KRT72 DPEP1 CLGN PHLDA2 STIM2 DRC3 DLG3 BEX3 PLXNB1 RGS9BP SERINC5 CERCAM CD160 CPNE6 STXBP1 CLEC2B LRRC70 TTLL7 KCNJ6 NFE2 CCNB3 GLIPR1 COTL1 AGPAT3 IL11RA SPRR3 ABCA3 PHEX CDKL2 EXOC6 ZEB1 ZFP36L2 PEX11G PIP4P2 EPB41 ULBP2 LIPC PRAME NUTM2A EPB41L5 TFPI PARM1 LRIG1 SEMA4C STX3 AJUBA LGALS2 KLHL35 POGLUT3 PTPRD ASB9 LAMB2 ANTXR2 SPAG8 CCKBR TNFSF4 SEMA4D TJP2 GPSM1 APOLD1 KIAA0319 ARHGAP10 COLEC12 MYH3 ANXA1 BLK RGN FOXC1 EFEMP1 USP43 APOC3 TXNRD2 CKMT1A TAS2R10 USH1C EPB41L4B PTPN12 PITX1 OR11G2 CD37 SNCAIP PCDH8 XTBD1 PCSK4 SPINK4 OSBPL1A GSAP FBXL7 KRT2 ISG20 FASLG TUBB8 FCRL5 VPS37D NDST3 TGM5 LY6E GPR18 HOXD11 CKAP4 KIF1B HSD11B2 NTNG2 MORN5 HHAT OGN TPPP3 LMNA DIP2A LBH PYCARD RPGR DOCK5 THBS3 RASA1 NLGN3 CHRNA5 TMEM184A BTG1 H4C3 NPNT TACR3 DDIT4L TMEFF2 HOXC10 RBFOX2 RP1L1 TDRD9 IFNA16 PAGE1 CCDC149 CASP1 CTIF CROCC YPEL5 SP4 TTC21A F12 PRL NIBAN1 FAT4 TRIM23 SUSD3 SLC7A11 CHADL GRAMD2B KLHDC8B ELFN2 PPP5C GLDN ADCY6 ST3GAL1 SCN3A CD33 CCDC7 DISC1 RTL6 TCEAL9 HBEGF LTBP4 NECAB1 UGCG CCNYL1 ZNF701 PRCP LATS2 CTHRC1 KCNS3 POFUT1 CRACD ZNF676 EVI2A SLC30A6 BTG2 SEC31B DAPP1 TTC7B GPX3 MANEA PBX3 CBR3 NEURL1B TUBGCP3 EPSTI1 PLIN2 NPSR1 TMIGD2 CCDC138 YAP1 CD38 DHRS1 SMTN ZNF415 PRUNE2 INA CRYGA PRDM12 ZNF35 OGG1 INPP4B MX1 PTCD2 KBTBD11 MX2 CPT1B PRKAG2 ALDH8A1 SCGB3A1 SLC39A3 FBXW8 ARG2 YOD1 DNAH10 STXBP6 NRN1L NEK11 OBSL1 PDE4D RAPGEF5 CDH4 AKAP6 RHBDF1 DAPK1 GEN1 PAK6 STON1-GTF2A1L SLC16A6 PBK PKIA CYFIP1 VKORC1L1 PRDM16 PLS1 OPRL1 SSC4D SPAG16 PCDH15 ZNF831 NKX3-2 FGF18 HOXC9 SERTAD2 KIAA1549 PDGFC ADD3 ZNF534 DNAJC12 PAPOLB DDX43 FGF9 CAMK2N1 AOC3 LOC728392 DNHD1 RASGEF1C GATA2 ASPH C1R CEACAM21 S100Z DEPDC4 AMPD3 ADAM9 MSMO1 FAM167A MESP1 ZNF610 UBXN2A TNFRSF8 ALDH1A2 RPTN ZNF365 ZDHHC15 FAM81A F2RL3 LTBP1 LATS1 GLI3 OR2M2 LRFN4 NR4A1 UEVLD MFAP4 FUCA1 CNN3 PRDM13 MAG TNNC2 SLFNL1 NTRK3 RGPD6 TMEM156 LCT FGD3 ASTN2 ASPNAT MIIP ARHGEF10 SYCN JAKMIP1 RLN3 GHRH STRA6 EPB41L1 CALHM6 CYP3A43 RUNX1 MAST1 PPFIBP1 PIK3CG ATE1 GSDME MMP1 ANKRD30B UGT2A1 MORC4 OR4N4 ABHD4 GPRASP2 MEIS2 CCL28 KRT86 SLC6A7 SCAMP5 DRC9 ADARB1 CAST SRGN COL18A1 ABHD17C ARRDC4 STAP2 LRRC56 NOXO1 BNIP3 CEBPA C1RL CTSV PDE9A PSIP1 RFFL ADAMTS15 MICAL1 ACTR3C ZNF880 ACY3 TRIM47 IDI2 TMSB4Y TP53I3 CAPS2 SATB2 RHAG PDPN CTBP2 KIAA0513 PTPRF IER5L MCU DMKN IL1RAP PLAG1 SELL DLX4 CCN5 CDA PRKACB DGKE PSEN2 APOBR DNAI4 CDH2 EPHX1 H1-0 DNM1 SPRED1 INPP5F GPR32 C8A KRT6A MAB21L1 MAP3K19 IQSEC1 JDP2 DAPL1 OR2F1 DUSP4 EXD2 MAP3K20 GNG4 TMEM89 LNPK CCL25 MASTL DHRS3 PKIG AFF2 ABL1 BCL3 WNK4 SIGLEC15 EIF4H PLEKHG3 BGN KRT4 LHFPL5 RGS18 PTPN22 COL9A3 HS3ST2 SYNJ1 MEF2C ZNF469 MINDY2 RSPH3 RASSF4 RNF170 ABCA5 POU2F3 SPG7 TSGA10 MTHFR HSDL1 ZDHHC2 TNFSF14 PGAP1 IL17RE FAM90A1 RAB11FIP5 TRIM9 CBS PUS10 SELENOI PARP3 P2RY1 IRAK3 RHOBTB1 HESX1 FERMT2 DPYD HMX1 FFAR2 FAM234B SIM2 BSN KIF20B DEGS1 PKIB GABBR1 ARL6 RORA IRF7 CCRL2 VWDE SCN11A NMT2 ADAM32 ITGB4 ADAD2 LRRC23 IL21R NLRP1 KLHDC7B CCDC191 LILRA3 PACSIN3 MUCL1 CAMSAP2 MYCN CNIH3 RCVRN ATP9A RCBTB2 SPINT2 TMEM190 TCL1A GPRIN1 OSMR CIBAR1 AP1S3 SOX14 CHPT1 NANOS1 KATNAL2 AGRP LAMP3 ACKR3 PHF21B SLC22A5 TRIM36 GIMAP7 TNFRSF19 CFLAR ELK4 APLN SNCG GGT7 LOXL2 H1-1 HACD1 IQCN HABP4 BMP4 SULF2 POLE2 HOXD9 C1QTNF6 GCGR RIMS3 ABHD3 SCP2 FOXN3 BMPR2 SLC35D2 GSX2 LY75 ABHD6 MXRA7 RASGEF1A KIF14 PKNOX2 XK SLC22A17 OTOA CAMP MARCKS GLCE EPB41L2 CREG2 ITIH4 HOOK3 OR10H3 GPER1 SDK2 ZBTB16 ATP10A PIGU SHOX ARHGAP18 HDC OR4A15 FGD5 MORN1 TAC3 NUDT18 UGT2B7 SMARCD3 ZNF329 DDC EPHB2 P3H3 CA8 ZSWIM5 FGD4 LAX1 HOMER3 DNAH14 SLC44A1 SCARB2 ZNF493 CPNE7 NLRP4 GLS INPP1 SUSD2 POU2AF1 MYT1L SLCO3A1 RBM38 HEBP1 XBP1 ME3 EPAS1 TRPM2 SPANXN3 PLPP7 PAX6 KRT32 COQ10B ANO10 IL7R IL17RD RNF122 CBLN3 STK17B PCDHGB2 PTPRS KCNE4 SRPX ZFHX3 SLC4A7 MEIG1 MATN4 RP1 ZDHHC14 NFIA TIGD3 KLHL29 SCG5 BATF KCND2 MYO1C NPC2 C5 CBFA2T3 ACADSB ZDBF2 GLIPR2 ARHGEF26 PCSK5 BPIFA1 SLC5A6 HECTD2 CCDC136 MAGEA6 CD300A ELMO1 GPR35 SLC35F3 SGK3 ITGAM ATP10B B3GLCT TWSG1 ATP10D ADAP2 PLAU TPD52 CYP11A1 CAPS PBLD ESPL1 NPAS1 DRC10 RALGPS1 METRNL IQGAP2 RAD21L1 ARL6IP6 CD27 HES6 RETREG1 DISP2 SYNPR CYP4X1 RUNX1T1 CFAP184 PTPN13 PMP22 ODAD4 ZNF350 ATL1 HSF2BP ABHD1 KDM6B ZDHHC11 SMPD3 CDK1 ZNF554 DMGDH MEX3A TPBG CLEC18B SLC22A11 EDA SLC25A35 POU4F3 NDRG2 PRDX3 TNFSF12-TNFSF13 SLC15A3 GAL3ST1 MVB12B RAB31 FHL1 CELA1 ELF5 FAM171A1 KCNH2 NANOS3 USP40 ADPRHL1 CAV1 PPP2R5B LMO2 MAPK12 LRRN1 CNR2 FKTN TLR3 SLC27A2 NEU1 RGS2 COL4A3 RGL1 FOXN4 ARMCX5 SNAI3 CTAG1B WWC1 HTATIP2 UNC5B STS ZNF710 PRELID2 IGSF9 ERLIN1 SYNC NSG1 DENND10 TJP1 CDC42BPA DAB2 ASPHD1 PIK3R6 SKAP1 HMOX1 NEO1 CYRIA CMTM2 SEL1L3 AFDN SPRY2 COBLL1 FAM124B KLHL5 MOGAT1 ISM1 EMILIN2 BMAL2 CNIH2 RAB40B PCBP4 MAP1LC3A PRRT3 PPP1R15A AASS SYNE2 GALNT3 SPOCK2 AKT3 GABRB2 MCRIP1 KIR2DS2 RAG2 ZNF219 RHOU DNAJB4 PSTPIP1 IL18RAP NCKAP1 ITK KLHL23 CREB5 TXNIP ABR PTGDR2 CRYBA1 CLTRN SMOX KCNJ13 RUFY2
Column: 1742-4690-11-53-S7.xls-CEM_HA-Tat_cell_Fig_6D-Unnamed_2
Caption: expected by chance (n = 23, p < 0.001, Hypergeometric; Figure 6D, Additional file **7**)  Additional file 7CEM HA-Tat gene expression data in Figure 6D. Transcript IDs, EntrezGene ID, Gene name, Description and log2 gene expression ratios relative to the parental CEM cell line and the CEM-GFP cell line. RNAs associated with HIV Tat (by RNA IP) are indicated  Click here for file

Paper: PMC4086691
